Paper: PMC4752878
Source: Rummagene, which extracts columns of genes from supplementary tables. Genes are given as human symbols even where the study used another organism, and not in the table's order.

Column: v1.xml-Table_1-Expression
Genes (7): CD14, CD80, CD86, CX3CR1, CD163, SELL, TLR2
